Paper: PMC5422425
Gene lists read by software from the paper's tables and supplementary files (Rummagene). Names were converted to human gene symbols, whatever the organism studied; row order is not kept.

Column: fgene-08-00049.nxml--POPFAM
Caption: top 10 genes ranked by minimum p-value (denoted min p) are shown in Table **3**  Top 10 genes ranked by POPFAM+, the ILAE Consortium, wQLS, and PDTCTIFSERPINB5CFAP53SMAD2PSTPIP2MYO5BSKOR2LOXHD1SETBP1ZBTB7C
Genes (10): ARK2C, CTIF, DYM, ME2, MYO5B, SERPINB5, SETBP1, SLC14A2, ST8SIA5, ZBTB7C

Column: fgene-08-00049.nxml--ILAE
Genes (10): HDHD2, KATNAL2, LOXHD1, MEX3C, PSTPIP2, SKOR2, SLC14A2, SMAD7, TXNL1, ZBTB7C

Column: fgene-08-00049.nxml--wQLS
Genes (10): ARK2C, CTIF, DYM, EPG5, MBD2, ME2, SETBP1, SLC14A2, ST8SIA5, ZBTB7C

Column: fgene-08-00049.nxml--PDT
Genes (10): CFAP53, CTIF, LOXHD1, MYO5B, PSTPIP2, SERPINB5, SETBP1, SKOR2, SMAD2, ZBTB7C
